Paper: PMC10075217
Source: Rummagene, which extracts columns of genes from supplementary tables. Genes are given as human symbols even where the study used another organism, and not in the table's order.

Column: ijgm-16-1181.nxml--Name
Caption: combination with PPI network results and CytoHubba, which are shown in Figure 6B and **Table 3**  Top 10 Hub Genes in PPI Network RankedCOL1A1COL1A2COL3A1POSTNSPARCCOL5A1COL6A2TGFβ1COL5A2VIM
Genes (9): COL1A1, COL1A2, COL3A1, COL5A1, COL5A2, COL6A2, POSTN, SPARC, VIM
